Paper: PMC9714677
Source: Rummagene, which extracts columns of genes from supplementary tables. Genes are given as human symbols even where the study used another organism, and not in the table's order.

Column: DataSheet1.docx-4-Customer_Name
Caption: Click here for additional data file
Genes (36): ALPL, ANGPT1, BGLAP, BMP2, BMP7, CCL2, CCL7, COL1A2, CSF1, CXCL8, FGFR2, GAPDH, GUSB, HGF, IDO1, IGF2, IHH, IL10, IL1RN, IL6, MMP9, OAZ1, PTGS2, RUNX2, SEMA3A, SMAD5, SOX9, SP7, SPP1, TNFAIP6, TNFRSF11A, TNFRSF11B, TNFSF11, VEGFA, VEGFB, WNT16

Column: DataSheet1.docx-4-HUGO_Gene
Caption: Click here for additional data file
Genes (38): ALPL, ANGPT1, BGLAP, BMP2, BMP7, CCL2, CCL7, COL1A2, CSF1, CXCL8, FGFR2, GAPDH, GUSB, HGF, IDO1, IGF2, IHH, IL10, IL1RN, IL6, LGALS9, MMP9, OAZ1, PTGS2, RUNX2, SEMA3A, SMAD5, SOX9, SP7, SPP1, TNFAIP6, TNFRSF11A, TNFRSF11B, TNFSF11, VEGFA, VEGFB, WNT16, WNT5A
